Paper: PMC9814418
Gene lists read by software from the paper's tables and supplementary files (Rummagene). Names were converted to human gene symbols, whatever the organism studied; row order is not kept.

Column: 12920_2022_1426_MOESM4_ESM.xlsx-Shared_germline_alterations-GENE_SYMBOL
Caption: The clinical evolution of this patient was previously described [1**4**]  Additional file 4. Functional analyses of key-selected genes throughout progression
Genes (12): ATM ERCC2 ERCC5 HORMAD1 MC1R MGMT NRG1 PMS2 PTCH1 TLR3 XPC XRCC1

Column: 12920_2022_1426_MOESM4_ESM.xlsx-Shared_somatic_alterations-GENE_SYMBOL
Caption: The clinical evolution of this patient was previously described [1**4**]  Additional file 4. Functional analyses of key-selected genes throughout progression
Genes (16): BRAF CCL24 CCL26 CLDN3 CLDN4 CYFIP1 FZD9 GUSB LIMK1 RFC2 SEC22B STX1A TJP1 TUBA3D TUBA3E VPS37D

Column: 12920_2022_1426_MOESM4_ESM.xlsx-Adjacent_nevus_alterations-GENE_SYMBOL
Caption: The clinical evolution of this patient was previously described [1**4**]  Additional file 4. Functional analyses of key-selected genes throughout progression
Genes (13): ARAP1 CDC27 CLDN23 CLIP1 EMX2 GTF2H2C GTF2H2C_2 NEIL2 PSMB4 PSMD4 RUFY2 THBS3 VPS45

Column: 12920_2022_1426_MOESM4_ESM.xlsx-Cutaneous_melanoma_alterations-GENE_SYMBOL
Caption: The clinical evolution of this patient was previously described [1**4**]  Additional file 4. Functional analyses of key-selected genes throughout progression
Genes (492): A3GALT2 AASS ABI2 ACACA ACADL ACADSB ACADVL ACLY ACMSD ACP1 ACSL3 ACSL5 ACSM6 ACTR2 ACTR3 ACTR3B ACTR3C ACVR2A ACYP2 ADAM28 ADI1 ADK ADO ADPRM AGK AGPS AGXT AHCYL2 AIFM2 AKR1B1 AKR1B10 AKR1C3 AKR1C4 AKR1D1 ALDH18A1 ALDH3A1 ALDH3A2 ALDH4A1 ALLC ALOX12 ALOX12B ALOX15 ALOX15B ALOX5 ALPG ALPI ALPL ALPP AOC1 AOC2 AOC3 AOX1 AP1S3 AP3M1 ARPC2 ARRB2 ASPA ATF2 ATIC ATP5F1C ATP5MC1 ATP5MC3 ATP6V0A1 ATP6V0A4 ATP6V0E2 ATP6V1B1 ATP6V1C2 ATP6V1E2 ATP6V1F AZIN2 B3GALT1 B3GNT2 BABAM2 BARD1 BCL2L11 BIN1 BMP10 BMPR1A BMPR2 BPGM BRAF BRCA1 BTRC BUB1 BUB3 C1GALT1C1L CAD CALM2 CALML3 CALML5 CAMK2G CAMKMT CAPZB CASP10 CASP7 CASP8 CCL14 CCL15 CCL16 CCL18 CCL20 CCL23 CCL3 CCL3L1 CCL3L3 CCL4 CCL4L1 CCL4L2 CCL5 CCR10 CD68 CDA CDC27 CDC42 CDKN2A CDKN2B CERS6 CHAC2 CHAD CHMP3 CHPF CHPF2 CHST10 CLDN7 CMPK2 COASY COL1A1 COL4A3 COL4A4 COL6A3 COL9A2 CPS1 CREB1 CSF3 CSF3R CSGALNACT2 CTNNA2 CTNNA3 CTNS CTPS1 CUL1 CUL3 DCLRE1C DDOST DGKD DGKE DGKI DGUOK DHRS9 DHTKD1 DNMT3A DNTT DUSP2 DUSP3 DUSP5 DVL2 ECHS1 EDAR EHD3 ELOVL3 EME1 EPHA7 EPN2 EPN3 ERBB2 ERCC3 ERCC6 EXT2 EXTL1 EZH1 EZH2 FANCL FAS FN1 FREM1 FUCA1 FZD2 FZD5 FZD7 FZD8 G6PC2 G6PC3 GAD1 GAD2 GALE GALM GALNT11 GALNT13 GALNT14 GALNT3 GALNT5 GALNTL5 GFPT1 GGCX GGT6 GLDC GLS GLUD1 GMPPA GOSR2 GOT1 GP1BA GPAM GRK5 GSTK1 GSTO1 GSTO2 GUCY2D HAAO HACD1 HACD4 HADHA HADHB HIBCH HMGCL HNMT HOGA1 HPSE2 HSD17B1 HSPG2 HTRA2 HYAL4 IDH1 IDI1 IDI2 IFNA1 IFNA10 IFNA13 IFNA14 IFNA16 IFNA17 IFNA2 IFNA21 IFNA4 IFNA5 IFNA6 IFNA7 IFNA8 IFNB1 IFNE IFNLR1 IFNW1 IL15RA IL18R1 IL18RAP IL1A IL1B IL1R1 IL1R2 IL1RN IL22RA1 IL2RA IL33 IL33R IL36A IL36B IL36G IL36R IL36RN IL37 IL38 IMPDH1 INHA INHBB INPP1 INPP4A INPP5A INPP5B INPP5D INPP5F INPP5K IPMK IRF5 ITGA2B ITGA3 ITGA4 ITGA6 ITGA8 ITGAE ITGAV ITGB1 ITGB3 ITGB6 KDM5C KIF5B KIF5C KMT2C KYNU LAPTM4A LAPTM5 LCLAT1 LCT LDLRAP1 LEP LIPA LIPF LIPT1 MAN1C1 MAP2K4 MAP3K14 MAP3K2 MAP3K20 MAP3K6 MAP3K8 MAP4K3 MAP4K4 MAPK7 MAPK8 MARS2 MAT1A MAT2A MBOAT2 MCEE MECR MGAM MGAM2 MINPP1 MLANA MOGS MPDZ MPP4 MSH2 MSH6 MSTN MTAP MTHFD2 MTMR4 MYH10 NAGK NAGLU NAGS NAT8 NCKAP1 NDST2 NDUFA5 NDUFB2 NEU2 NFYC NHEJ1 NME1 NME1-NME2 NME2 NOS3 NT5C1A NT5C1B NT5C2 NT5C3B NT5M NUDT5 OAT ODC1 OGDHL OLAH ORMDL3 OSBPL3 OXCT2 P4HA1 PAFAH1B1 PAFAH2 PANK1 PAPSS2 PARD3 PCBD1 PDE11A PDE1A PDE6C PDE6D PEMT PFAS PFN1 PFN4 PGAP1 PHOSPHO1 PHOSPHO2 PI4K2A PIGF PIGL PIGV PIGW PIKFYVE PIP4K2A PIP4K2B PLD2 PNLIP PNLIPRP1 PNLIPRP3 PNMT PNPO POLE4 POLL POMC PPP1CB PPT1 PRF1 PRKCE PSAP PSMB2 PSMB3 PSMB6 PSMD1 PSMD14 PSMD3 PSME3 PSME4 PTEN RAB10 RAB11FIP2 RAB11FIP5 RAB5C RABEP1 RAD51C RBKS REV1 RNF103-CHMP3 ROCK2 RPA1 RPA2 RPE RPEL1 RPRM RRM2 SAT2 SCD SCLY SDC1 SDHB SELENOI SEPHS1 SESN2 SFN SGPL1 SH3GL2 SHH SHMT1 SHPK SIRT1 SLC11A1 SLC9A1 SMAP2 SMO SNF8 SORBS1 SPAM1 SPOP SPOPL SPR SRR SSBP1 ST3GAL5 ST6GAL2 STEAP3 STX8 SUCLG1 SUFU SUV39H2 TBXAS1 TCF7L1 TCF7L2 TOP3A TP53 TP53I3 TPK1 TPO TRAK2 TRIT1 TUBA4A TUBAL3 TYRP1 UGP2 UPP2 UROS UXS1 VAMP2 VAMP5 VAMP8 VCL VEGFC VTI1A WASF2 WASL WNT10A WNT16 WNT3 WNT4 WNT6 WNT8B WNT9B XDH XRCC2 XRCC5 XYLT2 ZEB2

Column: 12920_2022_1426_MOESM4_ESM.xlsx-Proper_LN-mts_alterations-A4GALT
Caption: The clinical evolution of this patient was previously described [1**4**]  Additional file 4. Functional analyses of key-selected genes throughout progression
Genes (344): ACO2 ACOT1 ACOT2 ACOT4 ACP5 ACSBG2 ACSF3 ACSM1 ACSM2A ACSM2B ACSM3 ACSM5 ACTN1 ACYP1 ADAR ADSL AGMAT AGRN ALDH6A1 ALDOA ALDOC ALG1 ALG12 AMDHD2 AP1B1 AP1G1 AP1G2 AP1M1 AP1M2 AP2A1 AP2S1 AP3D1 AP4S1 APEX1 APRT ARG2 ARSA ASPDH ATF4 ATP5F1D ATP6V0C ATP6V0D1 ATP6V1D B3GALT6 B3GNT3 BABAM1 BAX BBC3 BCAT2 BCO1 CA6 CA7 CALR CASP9 CBLC CDH1 CDIPT CDKN2D CENPS CENPS-CORT CERS1 CERS4 CHEK2 CHKB CHMP1A CHMP2A CHMP4A CHST12 CKB CKM CLDN6 CLDN9 CLN3 COLGALT1 COMP CRTC1 CSNK1E CSNK1G2 CSNK2A2 CTSG DCDC2 DCTPP1 DEGS2 DFFA DFFB DGLUCY DHDH DHODH DHRS3 DHRS4 DHRS4L2 DLST DNASE2 DNM2 DNMT1 DOT1L EARS2 ECSIT EHD2 EIF2S1 EME2 ENO1 ENTPD5 EP300 EPN1 EPS15L1 ERCC1 ERCC2 ERCC5 ETHE1 FAHD1 FANCA FANCM FKRP FOS FUT1 FUT2 FUT3 FUT5 FUT6 FUT8 GADD45B GAL3ST1 GALC GALNS GALNT16 GAMT GCAT GCDH GCH1 GCSH GGA1 GGA2 GGT1 GGT5 GMPR2 GNPNAT1 GNPTG GOSR1 GOT2 GP6 GPHN GPT2 GPX2 GPX4 GRK3 GSTT1 GSTT2 GSTT2B GSTZ1 GTSE1 GYS1 GZMB H6PD HAGH HMOX1 HMOX2 HSD11B1L HSD11B2 HSD17B2 HSD3B7 HSP90AA1 HSPA2 IFI30 INPP5J INTS7 IST1 ISYNA1 ITPK1 KMT5C KRT6C L2HGDH LARGE1 LATS2 LDHD LGMN LIG1 LIG3 LMNB2 LPCAT2 LRBA MAD2L2 MAN2B1 MAP2K3 MAP2K7 MAPK11 MAPK12 MAPK8IP2 MAPK8IP3 MARVELD3 MAX MC1R MCAT MCOLN1 MGAT2 MGAT3 MGRN1 MIF MIOX MLH3 MLYCD MNAT1 MOSMO MPG MPST MRC2 MRI1 MTHFD1 MTHFR MTMR3 MVB12A MVD NADK NAGA NAGPA NAPSA NF1 NFATC3 NFKBIA NLK NME3 NME4 NMNAT1 NMRK2 NOS2 NPC2 NQO1 NTHL1 PALB2 PALS1 PARD6A PARP2 PCK2 PDE4A PDE4C PDXP PGD PGLS PGP PIGH PIGQ PIGS PIP5K1C PIPOX PISD PKMYT1 PLA2G15 PLCG2 PLOD1 PLPP2 PMM1 PNP PNPLA3 POLD1 POLE2 POMT2 PRDM16 PRDM2 PRDM7 PRKACA PSMA3 PSMA6 PSMB10 PSMB11 PSMB5 PSMC1 PSMC6 PSMD11 PSMD7 PSME1 PSME2 PYGL QPRT RAB11B RAB11FIP3 RAB11FIP4 RAB8A RAD23A RAD51B RAD51D RBL2 RBX1 RDH11 RDH12 RDH8 RFXANK RNF40 S1PR3 SEPHS2 SETD1A SFN SH3GL1 SIAH1 SIRT6 SIVA1 SLC1A5 SLC27A5 SLX1A SLX1B SLX4 SMPD3 SNX6 SORCS2 SPTLC2 SRM SRPK1 ST3GAL2 STX1B STX4 SYK TAOK1 TAOK2 TAT TCERG1 TECR TELO2 THTPA TJP3 TK2 TP73 TPTEP2-CSNK1E TRADD TSC2 TST TYMP UPB1 UQCR10 UQCR11 UQCRC2 UQCRHL USE1 VAMP3 VAV1 VKORC1 VPS35 VPS4A VTI1B VTN WNT7B XRCC1 XRCC3 XRCC6 XYLT1 ZNF536
